Gene lists read by software from the paper's tables and supplementary files (Rummagene). Names were converted to human gene symbols, whatever the organism studied; row order is not kept.

Genes (12): CD84, USPL1, NME9, JCAD, FAM194C, KNDC1, AGPAT3, TLE1, UBASH3A, GRM8, GALNT3, MCTP1
Column: KEPI_18_2196759.nxml--Gene
Caption: 3. Furthermore, using P values from mixed effects models, 44 significant DMRs were identified (**Table 4**)  Differentially methylated regions calculated using the Comb-p method based on mixed effects modelsCLEC3BLY6G5CbPFKFB3CHRNB1FBXO47SIPA1L3VWA5B1LBX2BHLHE40TMEM232JARID2WBSCR17FOXP2ARID5BETS1SLC7A8TVP23A; FAM18ATOX2MATN4;RBPJLTEFPARVGPICALMbFLI1bDGKHLOC404266;HOXB6PPT2;PRRT1LOC105372672bBLCAP;NNATPLXND1RUFY1SPATS2LOC100130522FAM9AbC6orf47TIAM2FOXG1ARHGAP6GPRASP1FGF13HMGB3RAB11FIP2bSOX21

Genes (35): SIPA1L3, LBX2, TMEM232, TIAM2, FLI1, ARHGAP6, FGF13, SPATS2, FBXO47, FOXP2, PFKFB3, FAM9A, PARVG, CHRNB1, GALNT17, PLXND1, C6orf47, RUFY1, PICALM, ETS1, FOXG1, GPRASP1, CLEC3B, RAB11FIP2, VWA5B1, LY6G5C, DGKH, JARID2, ARID5B, TOX2, SLC7A8, HMGB3, TEF, BHLHE40, SOX21
Column: KEPI_18_2196759.nxml--Included_genes

Paper: PMC10072117
